Paper: PMC7111522 (part 2 of 3)
Source: Rummagene, which extracts columns of genes from supplementary tables. Genes are given as human symbols even where the study used another organism, and not in the table's order.

Column: supp_gr.251405.119_Supplemental_Table_S1.xlsx-S1C_gene_lists-Unnamed_9
Caption: Supplemental Material
Genes (842): SCD STXBP5 PER1 ATP9A CKB BLTP1 NGEF TMEM8B CAMTA1 ARID1A MAP1B KMT2E LRP1 NAV3 RAPGEF2 TLE3 IPO13 MAGED1 TPPP DOCK4 PCDH9 AGO1 PIKFYVE RALGAPA1 RTN4 NAV1 EML2 RPRD2 ARID2 CELSR3 RIMBP2 ARNT2 PTPRG MICAL2 FBXO41 CLEC16A SYNPO SPARCL1 SPTBN1 AJM1 APOE AGAP2 ARVCF PKP4 CTNND2 CHN2 NRXN2 USF3 TNIK PPP6R1 SLC1A2 IRF2BPL DISP2 AKAP6 NUP98 LRP3 LRRC41 PRR12 SAP130 PINK1 PLEC ARHGEF2 DCTN1 PDZD2 MAST1 EPHA4 SORT1 AGAP1 ULK1 LRRC4B SLC4A3 EIF4G1 RTN4R KCND2 PSAP DDX24 SMARCA2 IRS2 MAP2 WDR13 ATG9A NCAM1 SLC4A4 ARHGEF4 BLTP2 GTF3C2 ARHGEF11 COBL SYNJ1 DHX30 ADD1 TSC22D1 UBQLN2 ZFHX2 ZNF521 TMOD2 PRPF8 SGSM2 BPTF TSPAN7 RASGRF1 SYT1 DSCAML1 KIFC2 NRGN PCDH1 NRXN1 JPH4 BRSK2 SLC25A23 CAMSAP1 AP1B1 PHYHIP EIF4G2 MED13 TEF MYO16 ARFGEF3 LRRN2 DNM1 RHOBTB2 ANKRD11 ATMIN NBEA KCNA2 PUM2 CASKIN1 SPTB ACTB CIC FAT1 CPLX1 KIF1B ARHGAP33 LMTK3 AHDC1 DMTN ATP1A1 FYN GIT1 AMPH RHOB DCAF6 OLFM1 SPEN ZNFX1 PSD DLGAP2 NTRK2 PRRC2A DAB2IP TSPOAP1 ATP2B2 TRIL HCN2 RUSC2 TUBB3 SYNE1 PITPNM1 BRSK1 UNC13A NISCH CEP170B PTPRF UBA1 CACNB3 CACNA1G CUX2 REV3L CACNA1A ATP6V0A1 NCS1 HERC2 ADGRB1 SPRN CALM1 PCNX2 ARHGAP35 NF1 SORL1 AKAP9 SIPA1L1 TSHZ1 PRRC2B HIVEP2 TULP4 NOMO1 MAPKBP1 THRA KIF5C MED13L NPAS2 CAMK2A TRAPPC10 APBB1 CHST2 KCNMA1 MMP24 TCF20 SYN1 CKAP5 SON SRGAP3 IGSF9B MINK1 PIP5K1C CDK16 TRIM37 AGAP3 PTK2 HDAC5 RELN PTEN CACNA1E MPRIP ANKRD17 SAMD4B ELMO2 XPO7 AP3D1 KCNQ3 MAPK1 EPB41L1 RPH3A COPG1 PPP3CA NOMO2 KCNQ2 SHANK1 TTBK2 MARF1 ATF7IP ZHX3 PLXNB1 EHMT1 FASN GABBR2 DLGAP3 GARNL3 KALRN TMEM151B GRIK3 DGCR2 NEURL4 SPAG9 KIF21A LRP8 ADGRB2 TSPYL4 CLUH BRINP2 CHN1 USP22 ASIC2 LARGE1 EIF4G3 NCDN HDLBP BAP1 TNPO2 B3GAT1 RPTOR YWHAG AREL1 TRIM3 PLXNA2 ARPP21 CELSR2 SPTAN1 DLG2 CELF5 AGPAT3 DCLK1 TRO RAPGEF4 ARHGAP23 DMXL2 DDN DIRAS2 ARHGAP32 DENND5A EMC1 FBXL19 SLC24A2 SUPT6H SCN8A TNRC6B DIP2B TNK2 FHIP1B TTYH3 MFHAS1 FAM171B GNAS AFF3 MAP7D1 FCHO1 LHFPL4 KIF21B KCNH7 PTCH1 SPEG PIGQ DLG5 KCNC3 CBX6 LMTK1 SLC6A1 NFIX RAPGEFL1 CCSER2 VPS13D PRKCB TRIO KMT2C ASH1L LYNX1 KMT2A UQCRC1 MRTFB ZNF827 GRM4 CUL9 MTSS2 SLC4A8 PRRC2C PRICKLE2 SCN2A RC3H2 HERC1 WWC1 SYNGR1 SV2B RERE CREBBP TAOK2 MON2 BLTP3B SIPA1L2 ANK1 SPIRE1 PHF24 MYO5A TBC1D9 MAST4 JPH3 UBE2O MYO18A ATP6V0D1 MEF2D HIPK2 IQSEC2 PPP2R2C TTC7B FKBP8 EP400 SNPH STXBP1 DNAJC6 WDFY3 CACNA1I CRMP1 ADCY5 CUX1 SMARCC2 ZYG11B DOP1B TIAM1 ABCA2 ADGRL1 KDM6B FAM120A PPARGC1A CLIP3 AFF4 SGIP1 ADNP TNS3 ABCA3 PRKCG KIF3C FAT3 GPAM TRPM3 ENC1 EHMT2 PREX2 TRRAP GTF3C1 ATP1A3 SLC22A17 OXR1 NAV2 STK25 LRRC7 SEZ6L2 ABR UBE3B NEDD4 BCL9L EGR1 PAK6 LPIN2 KCNH1 AP2A1 WDR6 SOBP HIPK1 ZNF462 EP300 SPRED1 CHD8 RAP1GAP ZMIZ1 MGAT5B GRIN2A ATP1B1 PCDHA4 ANAPC1 ARAP2 ZNF365 MBD5 WNK2 ADGRL3 CPE PTPRD TMEM151A UBR5 SHANK3 TTLL7 TOGARAM1 TRAK1 CABIN1 SLC12A5 CACNA1B DZANK1 NLGN2 SYT7 CTBP1 ADARB1 MAP1A PACS1 GABBR1 WASHC2A GPM6A CLCN3 IQSEC3 R3HDM2 SLC8A1 NCOA6 MAST2 NRIP1 GBF1 PLXNA4 CLASP2 PFKM RTN3 ABCG1 DYNC1H1 MAZ PCDH7 FAT4 MED14 NFIC QKI EEF2 GCN1 MTCL2 VPS41 RTN1 NDRG4 SORBS2 FOXO3 CTNNB1 ZFYVE1 PCLO BSN ZFR PCDH10 SMG1 CHD4 EPN1 DIP2A SCAP STOX2 ARHGEF7 TMEM63B GRM5 SALL2 GPR158 PLP1 FRMPD4 ATG2A TRAK2 ITSN1 HCFC1 USP32 PCDHGC3 PDE2A MAGI2 ZER1 HIVEP3 PHF20 ATP13A2 NRXN3 CIT TTYH1 PRKACB ARF3 CLTC PACS2 WASHC2C NACAD PI4KA ZEB2 ATP6V1B2 SRCIN1 ALS2 FSCN1 MTCL1 TCAF1 ULK2 PCDHAC2 TLN2 PJA2 SEC23A PHF12 RIPOR1 CACNB1 EXTL3 GAS7 UBAP2L ALDOC MAPK4 PTPRS PCNX3 CDK5R1 HSP90AB1 KCNH3 PPP1R9B TRIM2 PCNX1 SHANK2 PTPRT LRRC8B NR2F1 BAG6 RALGDS RUBCN STRN4 NSF PKD1 DOCK9 EEF1A2 DAGLA SLC12A6 ZC3H7B LLGL1 TBC1D9B DLGAP1 GRK2 ZC3H4 AGRN ZSWIM8 TMEM132A IPO4 NCOR2 HUWE1 APP ASPNAT CAMTA2 AGTPBP1 HNRNPUL1 GNAO1 FRY SECISBP2L TENM2 DSCAM KDM4B ACO2 ATP2A2 ANKRD52 MIB1 CDK5R2 GRIN2B PPP6R2 TTBK1 KCNB1 PPP2R5B BIRC6 RGS7BP KNDC1 HTT CDC42BPA LZTS3 ANK2 NLGN3 APLP1 LMTK2 DTNA FBXL16 MAN2A2 SYNGAP1 PTPRJ BAZ2A MACF1 KLC1 CHD3 GRIK5 HIVEP1 PDS5B SEC16A USP9X PTK2B MADD TAOK1 BMPR2 ZBTB18 MYCBP2 ATP2B4 ZCCHC14 SLC8A2 HIPK3 ARHGAP21 MTMR4 DIP2C SPHKAP DICER1 INPP4A TANC2 SYMPK MBP ATP5F1A MYH10 PTPRN2 LARS2 ATP1A2 PPP1R37 MAP3K12 NCOA2 ELFN2 CRTC1 VAMP2 NPTXR ATG2B DLGAP4 AKT3 TRIM9 USP5 TUBB4A DPP8 SNAP91 TNRC18 PHACTR1 RAPGEF1 DLG4 DST ICE1 SETD5 FAT2 NHSL1 ALDOA CPT1C KIF5A KIAA1549L MTOR SRRM2 TTC3 NCKAP1 GRIN1 ARHGAP44 RAP1GAP2 DLC1 FAM91A1 MAPK8IP3 PHLDB1 PLPPR4 AP2B1 JAK1 PLXNA1 TCF4 UNC13C IDS DMWD ADAP1 NTRK3 ARID1B SLITRK5 DOT1L PGM2L1 CALM3 HDAC4 NOMO3 CLASP1 ACLY RALGAPB MAPK8IP1 TCF25 DPYSL2 CYFIP2 CDKL5 PLXND1 C2CD2L PLCH2 PREX1 SV2A CADPS CDK17 SLC6A17 PEG3 ARHGEF12 R3HDM1 PTPN11 MYT1L APC SETX BCR SH3BP4 PLCB1 PLD3 ARRB1 NDST1 OGDH NEURL1 GPRIN1 ARHGAP20 FOXK2 SBF1 SNAP25 RYR2 TSC2 CPLX2 SREBF2 MAP4 AP2A2 PITPNM2 CAND1 DTX1 SPTBN2 SMARCA4 MYO10 DOCK3 GLUL GNAL PTPN5 CAMK2N1 UBQLN1 GNB1 TRIM32 CHD5 ZNF704 NCAN KLHL22 RASGRP1 ATN1 APC2 PPP2R1A PUM1 CLSTN1 KAT6A HK1 NDRG2 CNP PPFIA3 PPM1E WNK1 ATP5F1B PDE4B PDE8B AGO2 SEC14L1 GPR162 TRIP12 CDC42BPB HMGXB3 PCDHGA12 KMT2D ZNF106 TENM3 BRINP1 ZNF536 APBA1 SASH1 PDZD8 ATXN1 GRAMD1B UBE3C POLR2A NCOA1 ADCY1 KCNT1 LINGO1 NSD1 SMPD3 ZMIZ2 IPO5 XPO6 SCAF1 DAPK1 PDE4DIP KIF1A MAP4K4 CAMKK2 NCOR1 ARFGEF1 RUSC1 ANK3 CAMK2B WASF1 AUTS2 SKI GSK3B SIPA1L3 CAMSAP2 KDM5C TENM4 UBR3 DGKZ CBARP NWD1 CHD6 BRD4 ARHGAP39 TRPC4AP MED16 AAK1 DIDO1 ARHGEF17 NSMF USP34 ITPR1 UNC5A PRKCE INTS1 DOP1A HEATR5B DUSP8 TNKS BCAN SLC17A7 RC3H1 GNAZ

Column: supp_gr.251405.119_Supplemental_Table_S1.xlsx-S1C_gene_lists-Unnamed_10
Caption: Supplemental Material
Genes (1465): PTPN11 LASP1 CACNA1G TRPM3 VPS13C REPS2 MAP1B MYO9A RPH3A PRKCZ KIDINS220 SIPA1L1 NWD1 KLF7 GATAD2B KCNJ4 GPR158 ATRX LRRN2 RASA1 TNPO3 DYNC2H1 CBL DYNC1H1 CACNA2D1 DIP2B ASTN1 TMEFF1 CUL9 EEF1A2 TRIM37 CNOT1 MTMR9 AGO2 TTN SREBF2 FAM120C PLP1 HUWE1 CHST2 SON BMPR2 GRM3 CAMSAP1 CLCN3 ARNT2 SNCA SPOCK1 PNPLA8 BUB1B-PAK6 MAGEE1 UBE2QL1 POM121 WNK3 TULP4 FAT4 ZC3H4 NISCH HCN2 ST8SIA3 UBQLN2 GAD2 RALGDS ZMYM2 TLK1 NREP SCAF1 MGAT3 PEX5L MAP3K10 RNF220 PHLPP1 PTCH1 ARHGEF9 ATXN1 SOCS7 GRIA2 CNKSR2 FHOD3 DNM3 ANAPC5 FRYL MAPK10 BCR NF1 HECW1 DGKZ DNAJA1 ZNF148 ARID1A SMARCC2 PPFIA2 PSME4 DNAJC6 DCLK1 AGAP2 FOXK2 CLTC MDH1 KIAA1549 NTRK3 ROBO1 TRAK1 PLPPR4 KIFC2 MAST4 ACTR2 NHSL1 MIB1 ABR MCF2L SNPH PINK1 DOP1A ASH1L SMPD3 KLC1 PKM LONRF2 DOP1B GPRIN1 MPPED1 MTMR3 LARP4B NECTIN3 JAK1 ZNF365 PICALM DMXL2 PPM1K ATP5F1A COPA TRIP12 KIF2A SECISBP2L SLC22A17 PYGB ATP2B1 MLF2 DLGAP4 SYP DGKH AGPAT3 PCLO PRICKLE1 DENND5A FAT3 DNMT3A SNAP47 CABIN1 LMTK3 PTPRT DDB1 MON2 RAB11FIP3 SATB2 STXBP5 NSG2 MTCL2 NWD2 NCKAP1 SNRNP200 DEPDC5 SLC4A10 SYNE2 SLC39A10 SATB1 BRSK1 DUSP8 LYNX1 MAN2A2 SMARCA2 BRI3BP NCALD REV3L SIPA1L2 ATF2 RAP1GAP2 SNAP25 PTK2B GOLGA8T HSPA8 RAPGEF4 SPTBN2 WDR7 CALN1 SYNJ2 KCNA1 DIRAS2 ZFYVE9 TET1 USP9X USP29 TNKS2 ZYG11B TMOD2 TMTC1 PLD3 NSMF SRPK2 PCM1 RFX3 SMARCA4 RIMBP2 DENND5B OLFM1 SHANK2 RBFOX3 LRP1 RYR3 MAP3K9 GSK3B NCOR1 PURA SYN1 PRKCG PSAP CBX5 KCNMA1 PHC3 FLNA CCDC88A EFR3B PHF24 UBR5 SCAI KPNA6 CBARP SHANK3 ATMIN DNM1 FRRS1L MYO18A ST6GAL2 GOLGA8Q KMT2C PIP4K2B MAP4K4 TTC9 VPS35 SUPT6H STMN1 ADGRB2 OGT NEDD4L TUBB FBXO41 NCOA6 NACC1 ANAPC1 DNAAF9 CDK16 TNIK JPH3 STRN RBFOX1 CAMK4 NCOA2 PRRC2B SYN3 PDE4D SERINC1 TNRC6C SBF1 NXPH1 MEF2C APBB2 EPB41L2 SLC38A1 ATXN2 FMR1 ATP1A2 WAPL GOLGA6A DENND4A PTPRN2 ATP9A RNF130 CSMD1 ADD1 DLG4 CHD9 XKR4 TCAF1 HNRNPUL1 WDR6 LTN1 RASGRP1 CAB39 ASIC2 ATP13A2 MTSS2 PPP3CA PRKDC SCN1A FOXO3 ANKS1B PIKFYVE RDM1 WSB2 DMXL1 SETX ZNF827 MRGPRX3 FRMD4A PCDH11X UNC13B HERC2 RNF157 CUX1 ATP8A1 ARID1B FYCO1 NEURL1B ANK2 NCOR2 ITPR1 SEC23A CAMKV USP31 GRAMD1B ALDOC CACNA1A OPCML ATRN AFF4 ARHGAP44 SNRK DZANK1 MFN2 NCS1 TET2 DGCR2 GRIN3A ADGRL1 CPLX2 SYT16 UBE3A ARHGEF7 ARHGAP35 DROSHA ZZEF1 BRD1 FMNL2 MARK1 AGTPBP1 AP2M1 DLG1 CTNND2 FBXW11 HECTD1 FEM1B CKB CCNY TSPAN5 OPA1 DMTN BCL11B CHST1 IGF1R ATP5F1B DPYSL3 TPR MAST3 CHN1 CSDE1 BCL9L SRCAP ENAH DAAM2 BAZ2B SCAMP5 GPD2 LRRC4B NETO1 GOLGA2 UBE2O CRMP1 PHACTR1 APLP1 AGL MVB12B PRRC2A PTPRD KIFAP3 TNR TTBK1 MYCBP2 SLC6A11 RPRD2 RYR2 SEC16A CPSF2 USP47 CACNA1B HMGCS1 CASK STUM MAPK9 SPHKAP C2CD3 PLCXD2 RALGAPB SEMA5A SAMD8 MARCKS SLC12A5 PGM2L1 MINK1 PEG3 KPNB1 STON2 SPPL3 RAPH1 TENM3 CDC50A ZBTB4 GRM5 NLGN2 RALGAPA2 GNAO1 SRRM2 DLC1 INPP5F MAPK8IP1 GCN1 PCNX3 UBE3B DCAF7 RGMA PPP3R1 GABRB1 JMJD1C CSNK1A1 NRG3 NRGN MRGPRX4 MEIS2 DLG2 CELF2 LRRC8B NRIP1 EIF4G3 SLC12A6 SORBS2 PTPRG SPTB STRBP DNAJC5 KCND2 NEGR1 SYNGR1 BASP1 THRA SACS DAGLA OTUD4 NDRG4 SHANK1 NPEPPS FLRT2 TSC2 CDK12 SLC36A4 CAMSAP2 ARFGEF3 CFL1 ANKHD1-EIF4EBP3 ADAM22 ZMIZ1 PTPRN GPM6B GOLGA8R ABCA2 PRKAR1A YWHAH SLC6A1 ASPNAT AHI1 DNAJC13 GOLGA8J VASH1 DAAM1 EPB41 PPP2R5B DIP2A MED14 RELN HCN1 SLC4A8 TTYH1 RASGRF2 DISP2 PTPRS EXTL3 MAP2 NCAM1 CHRM1 CHD3 KIF1C DAPK1 WAC NLK DCLK2 GTF3C1 NLGN3 RIMS2 KANSL1 ITSN1 RNF44 BRAF ZCCHC14 LMO3 FMN2 USP34 RTN3 PKIA SGIP1 CD81 DPYSL2 BTBD7 PFKP ADCY5 BCL9 NPTN SCN8A CLIP3 GPAM PCDH17 EHBP1 KCNC2 AP1B1 KCNH5 PDZD2 ZNF644 CTNNB1 TAOK1 PSD SLC24A2 TMEM8B MRTFB ZNF106 KLHL23 SPAST STXBP5L ENC1 LCOR YWHAB SRGAP2B GRIN2B RAPGEF5 TRPM7 NRXN1 OXCT1 SLITRK3 MED13 MED13L PDPK1 PREX2 ATP2B2 TRIM2 PARP6 SPRN EEIG2 DHX9 ARHGAP33 SHC3 ERBIN SLC6A6 DOCK9 TANC1 CELF4 ARFGEF1 FAM168A CDC42BPB ARHGAP32 PPP1R9A DST NAV1 IPO9 HOMER1 ZSWIM8 CNR1 NFIB FAM171B ANK3 CKAP5 SOS1 NUP153 MAZ EEF2 TUB ALDOA RALGAPA1 XPO7 HIPK2 HIVEP3 SPRED2 RANBP2 SYN2 SF3B1 RNFT2 LRRC58 ARPP21 RIMS1 ARRB1 WNK2 AKAP11 OGA KIAA1671 SHPRH ANKRD50 DOCK4 PLXNA2 CSRNP3 CDKL5 PDE1A CPEB4 CAND1 RTN1 MAPK8IP2 APBA1 KIF1B PPM1E TCF20 UBAP2 SCAPER FBXL16 PCDH11Y ATP6V1A TOP2B ASAP1 GRIK3 PPARGC1A PLXNA4 C6orf62 RFX7 APP ANKH REEP1 GNPTAB RAI1 CEP170B UBE2H MRGPRX2 MAPK1 DIDO1 ITPR2 GNAL PACS2 CAMKK2 BACE1 AKAP13 NALF1 CAMTA2 UBE3C DGKK PLXNB1 SPTAN1 CACNA1C ADGRB1 NUDT4B SETD2 CSPG5 ACOX1 FLRT1 GABRB3 GPI LLGL1 UNC80 CDS2 AMOT MDN1 BCL11A PPM1L PI4KA NRDC SPRED1 NDRG2 ICE1 SMIM13 GLUD1 PABPC3 CTTNBP2 FAM171A1 CHD4 KDM5C KCNH3 BOD1L1 CHD6 STX1B C11orf87 ARID2 NOVA2 TBC1D9B SNAP91 LNPEP ATP1B2 SBF2 ABCA3 DYRK1B RICTOR CLASP1 CCDC88C MAP4 GAS7 IPO7 KIF13A CAMTA1 INPP4A ARK2C ZNF318 HK1 ARHGEF12 AKT3 PRPF8 ELFN2 ZEB2 IRGQ SLC6A17 BCOR IQSEC2 LRP6 ZNF638 LSAMP TMEM178B DDN ATP1B1 MEGF8 GOLGA6C ZC3H7B TRAK2 VAMP2 VWA8 RAB3C LRRC7 TRRAP TBL1XR1 FTH1 KIF5A YLPM1 LYST C2CD2L PREPL EIF4G1 MBP CXADR PTEN MACF1 ADGRL3 NCDN HMGCR XPO6 ZNF462 RIMS4 DDHD1 ARHGAP31 POM121C STMN2 AHCYL1 C14orf132 DSCAM SKP1 SPEN MUC16 TRIB2 ADGRL2 DAB2IP RABGAP1L HEATR1 SZT2 TRIO PTN USP7 PTPRK XIAP DPP8 NRCAM DLG5 FAM135B CALM2 MRGPRX1 FAM168B PDS5B SIPA1L3 TEX2 KIF3C TPPP TBC1D16 MSL1 ACACA NBAS ATP2A2 FRY MAPRE2 CMTM4 FBXL17 BIRC6 MICAL3 DGKI TCF25 SEZ6L DLGAP1 RAB11FIP4 UNC13C POLR2A PLCL2 GTF2I RNF10 TRIM9 PITPNM1 IRS1 ZMAT3 ARMCX4 MET PRKCA BTBD1 KSR2 MYH10 ARHGEF17 NDRG3 PPP1R9B PDE2A IQSEC1 ATP6V0A1 BLTP3B KDM3B SRCIN1 SFXN5 SRGAP1 ENO2 GPATCH8 PRKCE ELAVL3 IREB2 FGF14 DYRK1A MTMR4 GPRASP1 LRP8 SCAP TEF HSPH1 PPP2R1A JPH4 CADM2 NRXN2 MYT1L UBR4 STAG2 KCNA6 MAP3K12 AREL1 GRIN1 PKD1 SEMA6D ANKRD17 CHL1 POGZ GSPT1 GLS USP32 ILDR2 PURG TENM1 TJP1 CREBBP AGAP1 ROCK2 SLITRK1 RAPGEFL1 VPS13D MEF2A NGEF PAK6 LPGAT1 SLC25A12 TTC3 TET3 PPP2R2C ABLIM1 ADCY1 LRBA LARS2 CDK17 CIT SORL1 GUCY1A2 AGAP3 PRICKLE2 PCDH7 PRKCB HPCAL4 EPAS1 PTPRA WNK1 LRFN5 EPB41L3 SYT11 PRR12 TTC28 BLTP2 HIPK3 AKAP9 NOL4 RC3H2 NSD1 GOLGA8K HIVEP2 SNX19 ARL8B TAB2 PJA2 PPP3CB EPHA4 RALGPS1 RUSC2 EPB41L1 ARHGAP5 SOS2 DOCK3 PRNP CLOCK SEPTIN3 UBR3 ARHGAP20 NTM GOLGA8B DLGAP3 PHYHIP PAFAH1B1 ADGRB3 PTK2 NRXN3 TRAPPC8 PITPNM2 REEP5 BLTP1 OSBPL1A KCTD3 MPRIP SORT1 PTPN4 HEATR5B SLC8A1 GOLGA8G SYNJ1 PDE10A HTT LINGO1 ANKRD13C CEMIP ATRNL1 CCSER2 BPTF MARF1 ATP1A1 NBEAL1 NBEA NCOA1 PPP1R37 MED12L POU6F1 DGKD WDR13 HDAC4 RAPGEF2 ANKIB1 MAST2 NEO1 FAM120A LMTK2 UTRN TTLL7 BLTP3A BSN CX3CL1 SSBP2 HELZ YWHAZ DCHS1 CDK5R1 PCDH10 PIK3CA KCNQ3 TENM2 PDE4B KIAA1549L RTN4 GPM6A PCDH9 ZDHHC3 TMEM131 BRD4 FBXW7 AP2A2 UBE4B TACC2 GOLGA8O TNPO2 USP24 SORBS1 CUX2 SGSM2 KIF21B GABBR2 RNF214 DIO2 CACNA1E SPAG9 CRACDL ABL2 FAT1 GOLGA8S PCNX1 APLP2 MAP2K4 HSPG2 UNC13A ZFC3H1 TSPYL4 PGAM1 ARF3 NEDD4 SNX13 RNF14 WDR1 TBC1D20 SRGAP2C DTNA NDFIP1 PUM2 TNS3 PDE4DIP PBRM1 ARHGAP21 FUS MTCL1 B3GAT1 PLK2 CTNNA2 ZFHX2 GNAZ ZMYND8 SMG1 LARP1 TANC2 CIC TNKS SDC3 CEP350 CACNB4 PURB USP22 ZBTB18 SYT7 PNMA8B ATXN10 ARAP2 FSCN1 PTPRJ MAP6 MARCHF6 SPOCK2 AHNAK GOLGA6D DNMT1 KMT2D KCNT1 PGAM4 OGDH NUDT4 KLHL5 HNRNPUL2 CDC42SE2 PKP4 CLASP2 XPR1 RPTOR ZHX3 TRAPPC10 CAMK2B KMT2E HNRNPU SPIRE1 FHIP1B SETBP1 NAP1L1 MAPKBP1 CELSR3 WASF1 PLPP3 BRINP2 CBX6 SPIN1 TIAM2 GPR17 FZD3 SV2A TP53INP2 UBR2 GDI1 PSD3 MYO6 CDC42BPA LRRK2 TENM4 RAB6B GOLGA8A KAT6A AMPH HSPA12A SYNRG SEPTIN7 TMEM38B ANKHD1 SLC4A3 SKIC2 GABRB2 MAPT SLC4A4 KCNN3 YWHAG FBXO11 USP33 KIF21A ZWINT ANKRD11 PLCB1 RAB11B SSH2 PANK3 HDLBP HIVEP1 NIPAL3 STOX2 NSF NFE2L1 B4GALT6 LHFPL4 GOLGA6B EPN1 DPP6 ACO2 DCAF6 FASN GBF1 SPTBN1 ARHGEF2 MGRN1 ACTG1 KCNH1 UBC KDM6B LRRC8D UNC5D QKI MAGI2 GOLGA8N ZNF704 NR2C2 AGO1 KCNH7 SQLE ZNF532 WWC1 NACC2 RAP1GDS1 AGRN TUBB2A CDK14 ATP6V1B2 CAMK2A TIMP2 TRIM32 DPP10 ITFG1 NELL2 ACLY SLC25A23 ATF7IP CALM3 KCNC1 FARP1 PTPRF SYNGAP1 GOLGA8M SRGAP3 TNRC18 CYRIA STXBP1 SPARCL1 RC3H1 PLXND1 SEZ6L2 UBA1 MATR3 USF3 RNF145 CASKIN1 GRM4 ARHGAP23 PBX1 ATG2B MARK4 PDZD4 RERE SH3RF3 MDGA2 MADD IGSF9B NTRK2 PLXNA1 TTC7B PDZD8 MAN1A2 BRINP1 EIF4B TBC1D9 RBFOX2 RNF169 ZEB1 WDR82 SLC8A2 SAMD12 HDAC5 MAST1 HERC1 SEC14L1 ABI1 CHD8 RGL1 MAGED1 HIPK1 DGKB TUBB3 EGR1 GABBR1 CACNA1D APBA2 SEL1L PRKACB NUDT3 KIF5B MAGI1 TTYH3 ATP1A3 GLUD2 ACTB R3HDM2 L1CAM TMCC2 RAPGEF1 FUT9 MYO10 GOLGB1 LSM11 TRANK1 PPP6R2 TMEM127 SEC24B NCAN CLEC16A RASGRF1 SESTD1 TRO NHSL2 DDX5 PRKACA KIAA0513 HSP90AB1 VPS13B SLITRK5 SYNE1 SYT1 GOLGA8H SHROOM2 SRGAP2 HNRNPA3 FRMPD4 SEC31A SETD5 HCFC1 VPS13A MAPK6 RAC1 CMIP EIF4G2 PLEC UNC79 LPIN2 ERC2 MECP2 FYN EP400 AAK1 PTAR1 PHF3 GRIA3 ARHGAP26 DMD GOLGA8F CLSTN1 KLHDC10 APC2 RABGAP1 TTBK2 KLF13 GNB1 PIP5K1C FAXC ADGRA3 DNM1L ROBO2 CELF1 CACNA1I ACVR1B ANKRD52 PABPC1 ADAR HSPA9 NDST1 CAMK2N1 TNRC6B SKI SBNO1 WDR26 KMT2A MN1 TSC22D1 HECW2 CYFIP2 PRR14L EPG5 ZDBF2 GAPVD1 NAV2 DIP2C ZFR CHD5 BAP1 GRIK5 TCF4 AFTPH NFASC ATXN7L3 RGS7BP KALRN MYO5A ULK2 UBAP2L MGAT5 GLUL PDE4A CD200 PREX1 TRIM8 TRIM33 MAP1A MTOR ANKRD12 UBE4A ERC1 EP300 ETNK1 OTUD7A KCNQ2 SLC17A7 ZMIZ2 CPD ZDHHC8 WDFY3 TP53BP1 ATN1 MYO16 ADORA1 PPP6R3 CS RASAL2 GRIA1 FBXL20 VCP AP3D1 HMBOX1 PTPRZ1 TBC1D14 KCNA2 DICER1 KCNB1 SEMA7A SLC30A9 PPP1R12B LMTK1 ZMYM3 PCNX2 LRRC4C ABI2 NFIX CADM3 AP2B1 MICAL2 KIAA1217 TSPAN7 IDS TSC1 TLN2 FBXO21 NFAT5 HIF1A ARHGEF4 DHX57 DCTN1 MYH9 SLC1A2 BRD2 ZHX1 INO80D CEP170 PRKAR1B CNTN1 PPP6R1 DYNLL2 SASH1 ASXL3 SETD1B AKAP6 KIF1A TSHZ1 CPE IPO5 PRRC2C SV2B ADD2 SEPTIN5 FRAS1 RGS4 ATP2B4 PCDH19 NAV3 USP6 DOCK7 CELSR2 KLHL2 TLE4 TIAM1 GNAS NR3C1 SCD EXOC6B ZBTB20 DDX6 TMEM132B NLGN1 PIK3R1 MAPK8IP3 MGA GABRA5 VPS8 R3HDM1 ATM GRIN2A KIF5C EPHA5 SLC16A7 AP2A1

Column: supp_gr.251405.119_Supplemental_Table_S3.xlsx-S3D_Gene_list-Unnamed_1; supp_gr.251405.119_Supplemental_Table_S3.xlsx-S3D_Gene_list-Unnamed_2; supp_gr.251405.119_Supplemental_Table_S3.xlsx-S3D_Gene_list-Unnamed_3; supp_gr.251405.119_Supplemental_Table_S3.xlsx-S3D_Gene_list-Unnamed_4
Caption: Supplemental Material
Genes (1803): VPS41 MED12 TAF1 GRK2 DCAF13 CRNKL1 EIF3E POLE TEX10 MYL6 KNL1 ABCD1 PTK2 RPL31 TGM2 DNER CASP3 DOCK7 VEGFD INCENP CENPQ DICER1 RNF8 UBA1 SRSF4 EIF3A PRKAR2B CSTF1 YAP1 CECR2 PPP4C HSP90AA1 PTPN1 FLNB YEATS2 PREB PARP4 EXOC3 RPS8 NAT10 COL18A1 VKORC1L1 ANKRD17 KALRN MTOR LRP4 CDON PLCG1 URB1 PLAA BICD2 MRPL11 YWHAG CCND3 PIK3R2 SPTBN4 FBXL5 WDTC1 TMED7 CDK2 DAG1 AP1S1 RRM2 MCMBP COG4 GTF2F2 PARG CHD9 RAPGEF1 DIAPH1 PTPN21 IPO7 DDB1 MYL12A MAGI1 SEC24B SF3B1 URI1 YWHAB COPS5 ACTN1 PES1 NLRP3 MGA SNRPA1 FLT1 TBC1D1 BRD1 EIF3F ATF7IP FRY CD2AP MT-ND4L NUP42 DHX9 MAPK12 PPP2R3A MAP3K1 MED17 ALS2 KIF2C TICRR RPL39 COX5B OBSCN FLNC CPSF2 AKAP13 HBS1L CREB1 RAB6A CTTN RTCB ADD1 AURKA AMOT MKI67 SPAG5 SREBF2 SMG1 EP400 GRB10 SCYL1 TIAM1 CTCF HNRNPA0 CTBP1 RPL6 KIF1A SKP1 SMARCC2 H2AC20 SPTB RPS6 POLR3A SUPT6H UNC45A MACF1 CACYBP UBQLN1 UQCRC1 PKD1 SUPT16H RPS16 DCTN3 RPL36 BCL9 PHB1 SPTBN5 KIFC1 KIF2A DPF3 ATL1 PPFIBP1 PHF20 ARHGEF2 KPNA2 KDM5C RTN1 JAK1 CDK14 PRRC2B MORF4L1 MYLK NFX1 RPS9 NTRK2 LGALS8 UPF1 DLG1 CUL3 LPCAT1 NFYA DPYSL5 SUPV3L1 ARX SRF PARD3 SCN3A HLTF KCNJ12 DRD2 RFC1 U2AF1 ITGB5 SMC1A H2AC11 SPTBN2 SIN3A PLXNA3 PPFIA1 TXN H2AC17 CDC40 RPS27 XRCC6 SHC1 IQGAP2 FLII YARS1 HTR2C CD86 MSH3 KIF5C P2RY1 MYO1E CSNK1D MAST4 DHX8 PDS5B PLXNB1 PARP1 LAMB1 VANGL2 PTPRM PLRG1 F2RL2 PHF10 POLB IGFBP2 NDUFS5 ZBTB16 YWHAE CTNNB1 TRIO NFYC TBL1X UBE2E1 POLR2E GPC3 H2AC12 PTPRJ FBXL4 PKP2 HMGA1 NRXN2 EXOC2 LARS1 ARFGEF1 NCOA3 ORC5 RTF1 MDC1 LMTK2 KPNB1 BRD8 ABR FBXO7 LEMD3 DDX42 LTBP3 CLTC SGIP1 GTPBP4 AGTR1 GAD2 MAP1S AR CAPG AGO2 UBL5 RNF20 APBB1 RABGAP1 KIF5A WDR82 GNG2 AP2M1 BSN PFDN5 SETD1B CCT7 NUP43 MCM6 RAC2 RAD18 LRP5 EGFR DIPK2A PIK3C2A CENPF RGMA PLCB2 JUN FMR1 CNOT7 ILK AKT1 LSM3 RFC3 SYNE3 SH3GL2 SMG6 GNAS CNR1 RPTOR CCNE2 MSH4 MAPK14 STAG2 H2AC8 TPR ENO1 HAUS6 ADCY1 PTGES3 TAF9 SNCA SMC3 ARHGAP5 TOP2B DDX1 NUP50 KIF21B SF3A2 RPS7 GAS1 CENPU HDLBP CCT8 TUBB1 MRPL1 EFNB1 NISCH PPT2 NEDD9 NME4 BPTF EZR COL17A1 GSN FGF2 CCT4 HDAC5 LAMA1 OGFOD1 RPS14 MPRIP RHOBTB2 POLR1B UBE4A PRKACB XRN1 UPF3B ORC2 CSPG5 HCN4 CDC5L RRM2B ANK1 CDH6 CENPK SYNE2 MSH2 ROCK1 NR3C1 TRO PKP4 NUDT21 PTPRZ1 MEAF6 EIF4EBP3 RPS4X SF3B6 MAPT RPS13 CLIP3 EEA1 CDC7 UTRN KLC1 BUB1B DEPTOR AP1G2 CUL9 USP11 SMARCD1 PPP1R14A HNRNPA1L2 ADCY4 PPP2CB RNF2 XPR1 EIF3M EGF SCN8A PABPN1 RAD23A OCRL MED21 PAK2 HLA-DRB5 MAP4K4 KIDINS220 MFN2 ATRIP CCDC88A RAB3GAP1 HEATR6 ANKRD28 BRCA1 MIS12 SF3B2 MED20 CCNE1 NCALD COX6A1 SNRNP200 SMARCAL1 ZMYM3 RHO H2AZ1 STAT1 BAZ2A RAD9A SRC EEF1A2 PRKDC RBM10 MRPL3 VDAC1 OSBP FUS SRP72 RANGAP1 PKM RICTOR AGL KDM4A MED15 AFTPH RPS27L PRC1 MAP1B CCAR1 CDC42 MYH10 CNOT12 PPP1R15B TACC3 NRCAM THBS4 POLR2F H4C2 RPS24 HERC1 LMTK1 HDAC6 CDK5 SNRPB SOX4 MAPK1 DCC CHPF CSNK2B EEF2 SMO RELA RPL5 APAF1 DYNC2H1 TP53BP1 CRABP2 EXOSC9 SRSF11 TNKS KEAP1 FGR CNTN2 PCNT ZER1 MED4 PAFAH1B1 CCAR2 DSG2 MAPK8IP2 EPRS1 UBE3C TXNRD1 ACTN4 FGFR1 CNOT1 HSPA9 RPL37 PRKAR2A EIF4H KIF25 MSH6 STARD9 CCNY XPOT GNAI2 NCAPG ARHGAP6 GSTP1 IMMT NUP188 MYO3A YY1 DLGAP5 UTP20 SEC24C F2R CYLD IDE RB1CC1 EWSR1 VCP DKC1 MTREX UBE4B RAVER1 NUMB KIF21A HSPD1 MAP2K3 PPP2R5D SEC24A EIF2S2 RXRA KDM5B HNRNPK PSME4 POLR2B MET GNA15 ERC1 PTPN11 PRKN H2AC14 PRDM4 RSF1 KIF1B ADARB1 H3-3A PRPF19 NEO1 CD44 CPSF3 DROSHA LRPPRC SEMA3E ZNF197 ANXA2 KIFC3 SND1 CALR TLE5 DCTN2 ATXN1L NF2 CNTN1 RORB NUP37 GEMIN5 PSMD2 PIK3CG PPP2R2A ATP5MJ PPA1 TPT1 LRP2 USP9X GAS2 ZWINT FSCN1 CDK6 SH3PXD2B TAX1BP1 CFTR DOCK4 XBP1 FGD1 FASN BIRC7 MDN1 ANK2 HDAC3 NFYB MYH9 TP53BP2 PHKA2 KNTC1 RPS18 BIRC5 AJUBA CNOT4 NCOA2 TOPORS KIF26A HTATSF1 PSMD1 ASAP1 ATM NRIP1 WDR74 UBE3A HLA-DRB1 WDR48 TTBK2 MCM5 VAV2 TOP3A VMA21 RHOA PPP2R2C RUVBL2 SCD DCTN1 PSMD4 SMAD3 IARS1 GTF2IRD1 KDR MED6 PLEC TTF1 WWP1 NUP155 DLL1 RPS12 RPS3 KAT6B RBBP6 CENPP SMARCD2 IMPDH2 ARHGEF25 IGF1R CDC42BPA EIF4G2 MPDZ HSD17B4 PRICKLE1 ADRB1 STRIP1 CUL2 EIF4A1 FLNA SLC26A9 EIF3D NUP210 VEGFB TRAPPC2 EFNB3 USO1 RNF40 IGDCC3 SLC4A8 GNA14 RAD51 PABPC1 ATP1A3 YES1 APEX1 VCAN AFDN LRP6 ZNF217 DAZ1 SLIT2 ANAPC5 ING2 PPP2CA NCAN KBTBD2 AMPH HIP1 ASH1L AIMP2 RAD21 GPC1 HNRNPA1 PALB2 GOLGA3 RAN UQCRB CACNA1H SNRNP70 CCT6A EFNB2 CS GJA1 LIMK2 ARHGEF7 EPS15 PTEN PLK2 PLEKHM2 RRM1 CHD8 MT-ND1 MAPK8 RPLP1 MRE11 SIK2 PPP1R12C BRAF RPF2 CDK8 PRPF4 FOXO1 DNTTIP2 CD14 CELSR1 NAP1L1 UPF2 RPS29 POLR1A GNL1 RALA UACA BUD31 GNA12 NDUFS1 DMXL2 NCBP2 SMAD4 MAX MYO1A HEATR1 ILF2 RANBP1 GRIP1 SF3B4 EPC2 TBP ATP6V0A1 PTPRA SLK DOCK3 NME1 CCNB1 GTF3C1 YBX1 NDUFB2 PSMD6 WDR12 DNA2 BAZ1B USP4 WIZ ARL3 CENPA EPHB4 NUAK1 DPYSL4 H2AX PER1 RPL7 TCP1 TIMELESS SPHK1 DSP RHOU ARAP1 DHX15 JAK3 MYO9A NPM1 SLC1A2 SGO2 DYNC1H1 PAX2 NIN SKP2 DNM2 GTF3C4 CHD3 TRPC4AP MRPL13 SDC3 TADA3 BANF1 EXOSC6 CDH15 MEGF10 TBCD CSNK2A1 RNPS1 SKIC3 CDK12 ASCC3 AXL CENPO PPFIA2 DNAJC6 DYSF TGFB1 MED24 EIF2S1 STMN2 STRN EXOSC10 TXNL4A MYO1C SP1 ILF3 GTF3C2 PTCH1 SOS1 STON2 SNRPB2 CKAP2 SNRPE RPL27A PTPRS PPARG SDC4 EDNRB CABIN1 ATR KIF3A RPS4Y1 ATRX RFC5 RBM4 RBM5 AHNAK ZFR GNG5 AMOTL2 RBX1 DDX18 DHX38 RPL13A NDUFB9 KAT6A POMC EDN1 FKBP3 PTPRK CLASP1 MYOF PPP6R1 NUP62 RRAS PACS2 RIMS1 ANAPC1 NRXN3 CNOT3 FAF1 FDFT1 SALL1 RACK1 CNOT9 POLR2C TRAP1 TOP1 JARID2 PIK3R3 PUM1 EPHA3 PDS5A DIS3 XAB2 SEC31A ACTL6B SENP1 APOBR TRIM28 TTI1 KLC2 SRSF5 SHPRH KIF1C SCRIB CRK USP22 FZD2 SEMA3C KIF3B MAP2 KLHL21 SF3A1 SEC24D PLXND1 BRPF1 SAP18 ZW10 SMARCB1 TRRAP HLA-A SREBF1 DHX16 SRGAP1 NUP54 CDK5R1 INS-IGF2 UBAP2L COPB1 NCKAP1 SRSF9 H2BC5 PKD1L2 TBCA SAP30 TRAPPC9 CENPH EML1 LATS2 DNAJC8 ORC4 ACTC1 GRK5 NFRKB RUVBL1 KLHL7 RPS11 FN1 NDUFA1 EEF1A1 NEDD4L ORC1 RPS6KA2 NHERF1 PTPRF RAC1 USP47 ACTB EHMT2 COXFA4 CLIP2 PYGO1 SETD1A CAV1 FBN1 KCNQ3 VEGFA GIPC1 TJP1 FEN1 HLA-C NSL1 VPS18 SYT4 SEC16A VCL TOPBP1 ITGB8 PTK2B MTMR2 SNRPD3 KIF20A RAF1 NEK9 NCAM1 AURKB RPL32 HNRNPM HNRNPR PIKFYVE RARS1 GAPDH PPP2R1A MAPRE1 PELO ADCY8 FYCO1 SART1 KRT8 SF3A3 GSPT1 AP3B1 CHAF1A VIM NCOA6 SULF1 SOX10 NUP98 MAP3K4 PSMA2 MPP2 CLP1 EP300 KAT2B LSM7 HCK CHRM2 CPS1 RNF123 COPZ1 PRPF6 MCM3AP CALM1 SRSF2 WWTR1 TDRD3 DNAJC5 F2RL3 ATP5F1A RB1 ATP5MF CHEK1 STUB1 RBBP7 COPB2 IRS1 F2 DIS3L KDM2B MCM7 SRRM2 CNTN6 RBL2 ACTG1 ACTL6A NDUFB3 SAE1 RPL12 SETDB1 NDEL1 EIF4E JAG1 THRSP CLASP2 AP2A2 HTT DARS1 PSMA4 DPF2 GSPT2 CNOT8 CCND1 AKT2 NUP85 GTF3C3 CDK5RAP2 BMS1 CSE1L DDR1 YWHAZ HNRNPF SNRPG MADD DNAJC2 UBA2 KIT SMARCA5 CEP350 SSB MTM1 MAGED1 SEC13 MED13L IRF2BPL TCF20 AMER1 CHD7 ARNT2 FLCN BIRC6 GMNN CDH1 RPL7A PAXIP1 BUD13 REV3L KCNQ2 ADCY5 RPL23 PSMB5 KIF5B AKAP9 USP7 KIF18A FANCA HMGCR CCNA2 NDUFS4 ATP5ME CDKN1B DDX23 CHD1 IQGAP3 WNK1 CDC6 THOC2 ABCD3 TRAF3 NUP214 PTPA ZEB2 STRN4 FXR2 GIT1 ADAR JPH2 DDX3X SCAF8 AKAP11 BAZ1A FAU CHD6 PPIL1 MFAP2 LZTS1 SOD1 VPS39 OPA1 SLX4 INPPL1 NRP2 SPATA13 ITGA6 COX6C TNS3 EEF1B2 KIF15 MMS19 MYT1 FNDC3A SHH CAP1 PCM1 CBL RPS20 ARID1A FBH1 PRPF31 SEMA3F BRCA2 SART3 TCF19 SEC23B DAZL TERF2 KIF4A NCOR1 CRMP1 NUP153 CDH2 UBTF CCT6B PPP1R15A ESPN USP1 RPL9 RPS2 STAG1 GSK3B PSEN1 HSP90AB1 PCNA ATP5F1E TAPBPL BARD1 HAUS1 ROCK2 CENPN DPYSL3 WDR3 EDC4 AP2S1 FBXL19 MRPL15 PARK7 VDR IGF2BP1 AKAP8 COP1 CCNI STAU1 RET FGFR3 NOTCH2 PGF RALBP1 PPP4R1 SUV39H1 ZC3H18 FANCI MCL1 CHD4 DNMT1 ATF4 NUP160 ATP2B4 MTMR12 AP2A1 ASPM HSPA4 ADCY2 WWP2 SMAD2 CAD NEDD4 XRN2 CD74 KARS1 SETD2 PKN1 COPE FBXW11 RPL22L1 PIK3CA XPO6 KLHL11 DDX5 RPL8 POLR2L COPA UNC13B POLR2D DST HSPA5 PUM2 EBF1 SDC1 CORO1A USP5 CCT2 EHMT1 LAMB2 COPG1 PTTG1 LCK PRPF8 PLXNB2 CHLSN SUGP1 FBN2 PITRM1 POLG NES SPTAN1 ACTN2 ATP5MK RBBP5 SKA1 TNPO3 PSMC3 FGFR2 NF1 KIF14 DCX TSC2 PLCB1 TACC2 WDHD1 RFC4 SMG8 DDX27 GPX1 SEC23A PTBP1 FES PRKCZ NRP1 PIK3CB WASL NOTCH3 TNIK RPL37A LSM2 CERT1 MED14 FKBP4 BUB1 POMP CSTF3 GNL2 MT-ND5 LRRTM2 GRB2 HDAC1 SMARCE1 SCAF11 CLIP1 MDM2 HNRNPU PDCD11 SNAP91 HSPG2 IPO9 EIF4G3 ITGAV EPHB2 NDUFAF2 HNRNPA2B1 HUWE1 CCT5 CCND2 EPB41L2 EIF6 U2AF2 AP1B1 DHX30 HDAC4 CNOT10 RPL19 BRD4 SRSF6 AGAP2 UBR5 SPSB4 TBXA2R MYO5A RACGAP1 TMED3 EEF1E1 CENPE LAMC1 RPS5 NFASC RHOG ZYX USP33 SMARCA2 RBM28 CDC16 NOC2L S1PR1 H3-3B APBA1 DDX54 NOTCH1 SPEN RPS6KB1 COX7C IGF1 HIF1A GEMIN4 GRIK3 AAAS CSTF2 GANAB NCOR2 PRX TBK1 JAK2 XPO5 SAFB RPS23 MIB1 NRXN1 BRPF3 ABCA1 RPSA CDK4 MYO6 MYO9B SKIC2 KIFAP3 PCDH18 ATIC MMUT ARHGAP21 NUF2 SRP14 NOP10 SH3KBP1 SPAG9 COX7B ZFHX3 BCL2L13 IREB2 H1-4 TERF1 TOP2A DACT1 STAT5B OXSM IRS2 CENPC SRSF7 SYMPK OGDH F2RL1 RAE1 RALGDS EIF2AK1 DPYSL2 SLIRP SOS2 ORC3 ABL1 RAC3 SNU13 TEP1 CASK ADCY6 RAD54L2 ARHGAP32 SYNM MLH1 RPLP0 RPA3 PDE3B KMT2D RNF216 GBF1 BDP1 LIMK1 ETFA HSPA8 RGS6 MAPK8IP3 LRP1 MAP3K5 RANBP2 NUP35 NIFK SGO1 BCR PITPNM1 USP10 SYK NCR1 FANCD2 ARID2 TYRO3 LRIG1 IQGAP1 CSN1S1 RTN4 CDC20 RPL29 RND1 THRAP3 SCN2A SNW1 RPL21 BACH2 SNRNP40 SCAP GRIA2 ATP1A1 SBF1 SVIL ARCN1 ACTA1 RUNX2 CUL1 POLA1 LIG3 NOS2 SPDL1 ASAP3 RPL23A PPFIA3 MTA2 PHF1 MLF1 BUB3 TPX2 NCOA1 DAXX PCBP1 ZNF704 ODC1 GOLGA2 CAPRIN1 FYN SRRM1 RPL10A CEBPZ CCT8L2 ZNF423 ERBB2 KIF3C SNRPD2 STK3 LEF1 RHOQ ASXL1 EIF3B SEMA6A RPL24 FIG4 NELL2 APC2 PLK1 H3C10 AMOTL1 VAC14 CD2BP2 SMARCA1 RPL27 GNAO1 SQLE MYCBP2 FARP2 GNL3 IPO5 SDC2 MED13 NPHS1 IQSEC1 PPARGC1A EIF4B SRSF3 PAK1 TLE1 MCM3 F8 UBE2T ARHGEF12 MRTO4 ATP5F1B MAP6 RPS19 CALM2 HMGCS1 RARA BTRC PPARA KDM1A RPL38 DOCK6 SOX9 SMC2 SRSF1 EPHA2 EPB41 EPHA7 NUP133 PALLD C12orf57 CUL7 PHKB DOC2A ADCY7 ADAM15 RPS15A GCSAM HIPK1 EDNRA AP1G1 CTNND1 APC ATP5PD STAT3 FNIP1 PRKD1 MED1 PPP1CC EIF4A3 GLI2 RRP1B SMARCD3 TRIM24 ATP5MC1 TUBGCP3 SBF2 KLF12 RFC2 SLU7 DNM1L TSHZ3 BCCIP GOLGB1 ERBB4 SERPINH1 RBBP4 ASH2L SSRP1 DDX21 E2F1 ARHGEF11 NUP205 GSE1 TLN1 PRRC2A HNRNPD RPL34 NOS3 NCK2 AIMP1 GTPBP1 PLXNA4 PXN RNF31 SMG5 INSR TNKS2 ACLY SMC4 CIT VAV1 EIF2AK2 ARHGAP35 KIF11 ARHGAP39 POLR2G SIRT1 DHX58 PLK3 KLHL9 ARVCF SPAST MCM4 ING5 ITSN1 GAP43 MYOM2 IFT88 DCLK1 AQR MYC HSPE1 NCBP1 CKS2 ZMIZ1 BYSL CARM1 KCNH8 UBA52 SNRPF NDC80 GTF2F1 YWHAQ ANK3 HCFC1 RPL35 MAD1L1 DAB2IP BCAR1 NEK2 ADD2 CASP6 PPP1CA UBE2I ADCY9 ATXN10 AXIN1 PBRM1 GON4L SNRPA STK36 IFT57 NLRP2 RRP12 RPA2 PTPRU AKAP12 DDX24 INSIG1 CDKN1A PPP5C RASA1 GOLGA4 MCM2 PSMA3 CNOT6 NUP107 MFAP1 NUCLEOLIN BLM RPL35A KIF23 EIF4A2 FOXP2 MAGI3 CAPZA2 PANK4 B2M HNRNPUL1 TBL1XR1 RPS3A AEBP1 RPL30 FNIP2 CTNNBL1 ZFYVE9 AKAP6 JUP PCF11 CPSF7 KAT5 UQCRH FANCG CBX5 IPO11 SF3B3 CTNNA2 SH3RF1 H4C3 RPL36AL IL17RD IFT172 NGF ESPL1 PRXL2B BCOR PREX2 S1PR3 RBM22 SSNA1 NUP88 CALM3 SACS BBS2 ANKRD11 HRAS EXOC4 CLSPN AFF4 ATMIN ZZZ3 TP53 WNK2 DDX46 POLR3B OPTN KIRREL1 CKAP5 KANK1 CEP164 HDAC9 PRDX1 PTPN13 CNOT2 REEP1 CHCHD3 PLXNA2 ZEB1 ESR1 SRP68 CTR9 CEP192 PCBP2 PACS1 BRD7 PRKCE SAP130 ARRB2 NUP93 SMARCAD1 DYRK1B CDH5 PRKCI CIC KLHL12 CDC45 EPB41L1 ZFYVE16 FXR1 EIF2AK4 KDM5A CDK9 FLOT2 RAB3GAP2 AGRN WNK3 RAPGEF2 FANCC RPL26 NOP58 PLCB3 NOC3L PTPRD ENC1 KMT2C VHL RPS10 CTNND2 CASP9 CTNNA1 SEMA3A POLR2I NCAPD2 TSR1 NCAPH CUL4B HK2 BRIX1 ELN WDR5 EIF5B MAPK11 CKS1B CDK13 DRD3 ECPAS GLG1 CREBBP TERT TUBA1A PLEKHA1 PHF5A PATZ1 SF3B5 SMARCC1 EIF4G1 CNOT11 THBS1 RPL11 ARHGDIA DOCK11 HNRNPL DNAJA1 NSF SPTBN1 LTBP4 NCK1 NDE1 HERC2 EXOSC8 RPA1 LIG4 SHC3

Column: supp_gr.251405.119_Supplemental_Table_S2.xlsx-S2B_gene_lists-Supplemental_Table_S2B_List_of_DEGs_and_background_genes_Related_to_Fig_3_and_Fig_S4
Caption: Supplemental Material
Genes (267): LDHB ATF4 RPS6 FKBP3 TCEAL9 SOD1 UBE2T CENPU CSRP2 NME1 RPL6 H2BC11 RPS18 NPM1 PNP SNRPB RPS27A FAU HMGA1 H2AC6 RPL27A UBL5 SELENOW HSPD1 H4C3 PCNA PSMA4 CKS1B H4C8 PSMB5 COX5B SNRPG RPL34 NDUFS4 COMMD6 KRT8 ETFA TXN PROM1 PLK2 SNRPB2 RPS20 PRSS23 DPM1 RPA3 RPS25 RPL37 COX7C TIMM8B RPL23A DPH5 MPDU1 HDDC2 PPIL1 LAMC1 HSPE1 H4C2 RPL39 H1-3 PARK7 COX6A1 HSPA8 RPL24 NDUFB9 CCT3 RPS3A HSP90AA1 CCT5 THBS1 RPS4Y1 NOS2 RPL41 RPL37A H2AC14 RPS24 C12orf57 RPS12 FAM216A GPC3 RPL35 GMNN TRMT112 H2AC8 TBCA PSMC3 ATP5PD MRPL3 RPS9 H2AC20 RPL27 PSMA3 NDUFB2 RPS23 SNRPE HTR2C NDUFS5 CKS2 H3C12 NACA EIF3E ERH RPL32 H4C1 RPS21 RPL22L1 H2AC4 RPL36 MRPL11 CDK4 H2BC13 CTSC RPL11 H3C2 SRP14 FTL RACK1 RPL26 NDUFA1 CMSS1 RPLP0 RPL7 MRPL13 RPS27L COX6C TMA7 RANBP1 RPSA COX7A2 PPIA UBB METTL5 ATP5F1E GJA1 PRDX1 H3C1 H2AC17 SEM1 H2AC11 POMP H2AC21 RPS7 ATP5ME UQCRH PTTG1 ILF2 TMEM258 RPL19 ATP5MF RPL12 SDC1 FBN2 H3C10 ATP5MJ LSM3 NPM3 PSMB3 RPLP1 H2BC5 H4C9 PHB1 ANXA2 RPL31 H2BC17 H4C4 MDH1 H2AC13 NAE1 CNN3 CCND1 TRIAP1 SLIRP ABRACL GCNT1 MRPL51 RPS3 AEN UFC1 COXFA4 HNRNPC GNL3 MRPL15 RPS28 MRPS15 RPL30 ATP5MC1 GNG5 RPL13A H1-5 MRPL1 H3C6 PFDN5 PRDX4 VDAC3 CNN2 RPS2 MTHFD2 RPS15A RPL35A ARMCX2 H1-2 HMGB2 EEF1B2 CCNB1 H2AC16 HAUS1 H3C8 CALR OTX2 H2BC9 TAGLN H2AZ1 RPS5 GPX1 GSTP1 RPS11 TOMM7 RPS16 APEX1 SNRPD2 MEA1 LSM7 SMS RPS17 RPS14 SSB RPL10A NDUFB3 H1-4 GPX8 NDUFA6 TPT1 RPL29 RPL38 H2BC12 RPS13 H3C7 RPL21 H2AC12 RPS29 RPL7A RPS8 UBA52 NOP10 RPL36AL ATP5MK NPC2 OST4 H2BC14 UQCRB MRPL48 TXNDC17 PRDX6 LSM4 SERPINH1 RPL8 RPL23 RPL9 MYL12A RPS19 OSTC H4C12 H4C5 NIFK RPS27 PPA1 DSP EXOSC8

Column: supp_gr.251405.119_Supplemental_Table_S2.xlsx-S2B_gene_lists-Unnamed_1
Caption: Supplemental Material
Genes (81): NCAM1 FRY PTPRO RORB PLXNC1 NCAN MAP6 KIF1A SORCS1 TNKS APC ST8SIA4 NOL4L KCNQ3 ROBO2 EPHB2 USF3 TET3 FMR1 CLIP3 MTURN ITGA6 PCLO HERC1 FAM219A CHD3 SLC4A8 CCNI KMT2C ZBTB20 MEIS2 GRIA2 ATP2B4 MAP1A ZNF704 CREB5 NCOA2 DNER LSAMP SLCO5A1 PDZD4 LEF1 DCLK1 STOX2 NKAIN3 SGSM2 FAM168A KIF3C APC2 GPM6A SPAG9 MAP2 MEGF10 CNR1 PBX1 AMBN SNAP91 PKD1 UNC80 SYNE2 CEP85L EFNB2 CSRNP3 TIMP2 GSE1 KIDINS220 PLCB1 TSPOAP1 ITGB8 ARHGEF12 NEXMIF RASAL2 MPPED2 PEG10 DENND11 SLC1A2 PRKACB CADM3 FSIP2 ATP9A PCDHB15
